Paper: PMC6685746
Source: Rummagene, which extracts columns of genes from supplementary tables. Genes are given as human symbols even where the study used another organism, and not in the table's order.

Column: v1.xml-Table_1-Gene
Genes (6): PRDM16 TCF7L1 LEF1 PPIA TCF7 SLC36A2
